Paper: PMC11185703
Gene lists read by software from the paper's tables and supplementary files (Rummagene). Names were converted to human gene symbols, whatever the organism studied; row order is not kept.

Column: media-4.xlsx-Notes-Gene
Genes (5): DUX4 FOXO4 NUTM1 CIC LEUTX
